Paper: PMC7820213
Gene lists read by software from the paper's tables and supplementary files (Rummagene). Names were converted to human gene symbols, whatever the organism studied; row order is not kept.

Column: cmh-2020-0115.nxml--Gene_name
Caption: cell aging, and immortalization, which have been reported to be potentially involved in carcinogenesis (**Table 3**)  Target genes with HBV integration in the tumor tissuesCCDC91GRM7TRPC1ST18LINGO2C5orf42EIF4EBP1TERT
Genes (12): CCDC91 CPLANE1 CSNK1D EIF4EBP1 GRM7 LINGO2 PDE4B SLC10A1 ST18 TERT TRPC1 WDFY4

Column: cmh-2020-0115.nxml--Gene
Genes (8): CCDC91 CPLANE1 EIF4EBP1 GRM7 LINGO2 ST18 TERT TRPC1
